Paper: PMC4829696
Gene lists read by software from the paper's tables and supplementary files (Rummagene). Names were converted to human gene symbols, whatever the organism studied; row order is not kept.

Column: BMRI2016-8753436.nxml--Gene
Caption: normalized to protein concentrations; mRNA levels of lipogenic transcription factors and their target genes (**Table 1**)  Primers for real-time PCR (5′ to 3′)LDLRPEPCKG6PaseSREBP1cChREBPFASSCD1GAPDH
Genes (6): LDLR, SCD, GAPDH, FAS, G6PC1, PCK2
